Source: Rummagene, which extracts columns of genes from supplementary tables. Genes are given as human symbols even where the study used another organism, and not in the table's order.

Genes (364): A1BG, A2M, ABCC2, ABI3BP, ACTN1, ACTR3, ADAMTS13, ADAMTSL4, ADGRF5, ADGRG6, ADIPOQ, AFM, AGT, AHSG, ALB, ALCAM, ALDOA, ALDOB, AMBP, ANG, ANGPTL6, ANPEP, AOC3, APCS, APMAP, APOA1, APOA2, APOA4, APOB, APOC1, APOC2, APOC3, APOC4, APOD, APOE, APOF, APOH, APOL1, APOM, ARPC1B, ATRN, AZGP1, B2M, BCHE, BPIFB1, BST1, BTD, C1QA, C1QB, C1QC, C1R, C1RL, C1S, C1orf56, C2, C3, C4A, C4B, C4BPA, C4BPB, C5, C6, C7, C8A, C8B, C8G, C9, CA1, CA2, CACNA2D1, CAMP, CAP1, CAT, CAVIN2, CD14, CD163, CD44, CD59, CD5L, CD93, CDH1, CDH13, CDH5, CETP, CFB, CFD, CFH, CFHR1, CFHR2, CFHR4, CFHR5, CFI, CFL1, CFP, CHL1, CKM, CLEC3B, CLIC1, CLU, CNDP1, CNTN1, COL18A1, COL1A1, COL6A3, COLEC10, COLEC11, COMP, CORO1A, CORO1C, CP, CPB2, CPN1, CPN2, CRISP3, CRP, CRTAC1, CSF1R, CST3, CTBS, CTSB, CTSD, DAG1, DBH, DPEP2, DPP4, DSG2, ECM1, EFEMP1, ENG, ENO1, ENPP2, F10, F11, F12, F13A1, F13B, F2, F5, F7, F9, FBLN1, FBN1, FCGBP, FCGR3A, FCGR3B, FCN2, FCN3, FERMT3, FETUB, FGA, FGB, FGG, FGL1, FLNA, FN1, FUCA2, GAPDH, GC, GGH, GP1BA, GPLD1, GPX3, GRN, GSN, GSR, GSTO1, HABP2, HBA1, HBB, HBD, HGFAC, HLA-A, HLA-B, HP, HPR, HPX, HRG, HSP90AA1, HSP90B1, HSPA5, HSPA8, HSPG2, HYOU1, ICAM1, ICAM2, IGF1, IGF2, IGFALS, IGFBP2, IGFBP3, IGFBP4, IGFBP6, IGFBP7, IGLL1, IGLL5, IL1RAP, ILK, INHBC, ISLR, ITGA2B, ITGB1, ITGB3, ITIH1, ITIH2, ITIH3, ITIH4, ITLN1, JCHAIN, KIT, KLKB1, KNG1, KRT1, KRT10, KRT14, KRT2, KRT5, KRT9, LAMP1, LAMP2, LBP, LCAT, LCN2, LCP1, LDHA, LDHB, LGALS3BP, LILRA3, LIMS1, LPA, LRG1, LRP1, LTBP1, LTF, LUM, LYVE1, LYZ, MAN1A1, MASP1, MASP2, MBL2, MCAM, MINPP1, MMP2, MMP9, MMRN1, MMRN2, MSN, MST1, MTPN, MYH9, MYL6, MYL9, NCAM1, NID1, NOTCH2, NRP1, OAF, OGN, OLFM1, ORM1, ORM2, P4HB, PARK7, PARVB, PCOLCE, PCYOX1, PDIA3, PDLIM1, PEBP4, PECAM1, PEPD, PF4, PFN1, PGK1, PGLYRP2, PI16, PIGR, PKM, PLA2G7, PLEK, PLG, PLTP, PLXDC2, PON1, PON3, POSTN, PPBP, PPIA, PPIB, PRAP1, PRDX2, PRDX6, PRG4, PROC, PROCR, PROS1, PROZ, PRSS1, PTGDS, PTPRG, PTPRJ, PVR, PZP, QSOX1, RAP1B, RARRES2, RBP4, RNASE4, RSU1, S100A8, S100A9, SAA1, SAA2, SAA4, SELENOP, SELL, SELP, SERPINA1, SERPINA10, SERPINA11, SERPINA3, SERPINA4, SERPINA5, SERPINA6, SERPINA7, SERPINC1, SERPIND1, SERPINF1, SERPINF2, SERPING1, SHBG, SLC3A2, SOD3, SPARC, SPARCL1, SPP2, TAGLN2, TF, TFRC, TGFBI, THBS1, THBS4, TIMP1, TKT, TLN1, TMSB4X, TNC, TNXB, TPM3, TPM4, TTR, TUBA4A, TUBB1, TUBB4B, VASN, VCAM1, VCL, VNN1, VTN, VWF, WDR1, YWHAH, YWHAZ, ZYX
Column: TRF-65-1825-s001.xlsx-A_Quantified_healthy-Genes; TRF-65-1825-s001.xlsx-B_Imputed_healthy-Genes; TRF-65-1825-s001.xlsx-J_Individual-variation-Unnamed_4

Genes (296): A1BG, A2M, ABI3BP, ACTA2, ACTB, ACTBL2, ADAMTS13, ADAMTSL4, ADGRG6, ADIPOQ, AFM, AGT, AHSG, ALB, ALCAM, ALDOA, ALDOB, AMBP, ANG, ANGPTL3, ANPEP, AOC3, APCS, APMAP, APOA1, APOA2, APOA4, APOB, APOC1, APOC2, APOC3, APOC4, APOD, APOE, APOF, APOH, APOL1, APOM, ATRN, AZGP1, B2M, BCHE, BTD, C1QA, C1QB, C1QC, C1R, C1RL, C1S, C1orf56, C2, C3, C4A, C4B, C4BPA, C4BPB, C5, C6, C7, C8A, C8B, C8G, C9, CA1, CA2, CAT, CD14, CD163, CD44, CD5L, CDH5, CDHR2, CETP, CFB, CFD, CFH, CFHR1, CFHR2, CFHR3, CFHR4, CFHR5, CFI, CFP, CHL1, CLEC3B, CLU, CNDP1, COL18A1, COL6A3, COLEC10, COLEC11, COMP, CP, CPB2, CPN1, CPN2, CRISP3, CRP, CRTAC1, CSF1, CSF1R, CST3, CTBS, CTSD, DBH, DCD, DPP4, ECM1, EFEMP1, ENPP2, F10, F11, F12, F13A1, F13B, F2, F5, F7, F9, FAH, FBLN1, FBLN5, FBN1, FCGBP, FCGR3A, FCN2, FCN3, FETUB, FGA, FGB, FGG, FGL1, FN1, FTL, GAPDH, GC, GGH, GOLM1, GP1BA, GPLD1, GPX3, GRN, GSN, GSR, HABP2, HAMP, HBA1, HBB, HBD, HBG2, HGFAC, HP, HPR, HPX, HRG, HSP90B1, HSPA5, HSPG2, HYOU1, ICAM1, IGF1, IGF2, IGF2R, IGFALS, IGFBP2, IGFBP3, IGFBP4, IGFBP5, IGFBP6, IGLL5, IL1RAP, INHBC, ISLR, ITIH1, ITIH2, ITIH3, ITIH4, JCHAIN, KIT, KLKB1, KNG1, KRT1, KRT10, KRT14, KRT2, KRT5, KRT9, LAMP1, LAMP2, LBP, LCAT, LCP1, LDHB, LGALS3BP, LILRA3, LOC102724971, LPA, LRG1, LRP1, LTF, LUM, LYVE1, LYZ, MAN1A1, MAN2A1, MASP1, MASP2, MBL2, MCAM, MEGF8, MINPP1, MMP2, MMRN2, MRC1, MST1, NCAM1, NID1, NRP1, OAF, OGN, OIT3, OLFM1, ORM1, ORM2, PCOLCE, PCSK9, PCYOX1, PEPD, PGLYRP2, PI16, PIGR, PLA2G7, PLG, PLTP, PLXDC2, PON1, PON3, POSTN, PPBP, PRDX2, PRG4, PROC, PROCR, PROS1, PROZ, PRSS1, PTGDS, PTPRG, PTPRJ, PVR, PZP, QSOX1, RARRES2, RBP4, RNASE4, S100A8, S100A9, SAA1, SAA2, SAA4, SELENOP, SELL, SERPINA1, SERPINA10, SERPINA11, SERPINA3, SERPINA4, SERPINA5, SERPINA6, SERPINA7, SERPINC1, SERPIND1, SERPINF1, SERPINF2, SERPING1, SFTPB, SHBG, SLC3A2, SOD3, SPARCL1, SPP2, TF, TFRC, TGFBI, THBS1, THBS4, TIMP1, TNC, TNXB, TTR, VASN, VCAM1, VCL, VNN1, VTN, VWF
Column: TRF-65-1825-s001.xlsx-C_Quantified_hemato-oncology-Genes; TRF-65-1825-s001.xlsx-D_Imputed_hemato-oncology-Genes

Genes (7): ACTA2, ACTB, ACTBL2, DCD, GP1BA, PPBP, THBS1
Column: TRF-65-1825-s001.xlsx-K_Statistics_hemato-oncology-Genes

Paper: PMC12531923
